Paper: PMC9496021
Gene lists read by software from the paper's tables and supplementary files (Rummagene). Names were converted to human gene symbols, whatever the organism studied; row order is not kept.

Column: biomedicines-10-02196.nxml--Unnamed_0
Caption: AV+ MVs/µL PPP, as well as subgroups according to cell type are presented in **Table 2**  Total levels of MVs and subgroups according to cell type in STEMI patients (n = 32) at the time of PCI. Data are presented as medians (25th and 75th percentiles)TotalTF+PlateletCD61CD62PCD42bEndothelialCD309CD62ECD31LeukocytesCD14CD11bCD62LCD66bMPOCD45CD15
Genes (12): CD14 CEACAM8 FUT4 ITGB3 KDR MPO PECAM1 PTPRC SELE SELL SELP TF
